Source: Rummagene, which extracts columns of genes from supplementary tables. Genes are given as human symbols even where the study used another organism, and not in the table's order.

Genes (21): ATP13A2, DNAJC13, DNAJC6, EIF4G1, FBXO7, GBA1, GIGYF2, HTRA2, LRP10, LRRK2, PARK7, PINK1, PLA2G6, POLG, PRKN, SNCA, SYNJ1, TMEM230, UCHL1, VPS13C, VPS35
Column: v1.xml-Table-Unnamed_0

Paper: PMC8972299
